Paper: PMC12304221
Source: Rummagene, which extracts columns of genes from supplementary tables. Genes are given as human symbols even where the study used another organism, and not in the table's order.

Column: 42003_2025_8520_MOESM1_ESM.pdf-4-Unnamed_4
Genes (29): ABCC12 ABCC2 ATP1A1 ATP2B1 BPNT2 CAV1 CPD CSF2 DUT FAT3 GLG1 KIDINS220 LZTS1 PCSK2 RHBDF2 RRM1 RS1 SGMS1 SLC12A2 SLC12A7 SLC16A1 SLC16A3 SLC1A5 SLC23A2 SLC26A2 SLC7A5 STEAP3 SYNE2 USH2A

Column: 42003_2025_8520_MOESM1_ESM.pdf-5---
Genes (56): ABCC3 ALDH1A3 ALDH3B1 ANXA4 ATF7 BANF1 CD151 CPNE8 CSNK2A1 CSNK2B DAG1 EIF2B5 ERBB2 FLOT1 FLOT2 FRYL GNAI2 GNAI3 GOLIM4 H1-4 ITGA3 ITGA6 ITGB1 KATNAL2 MAGED2 MANEA MANF MRC2 MYEF2 MYOF NPTN NRG1 PDCD10 PLCB1 PLEKHM1 PRPSAP1 PTPRF RPL24 RPL30 S100A6 SLC22A3 SLC3A2 SLC4A7 SLC6A6 SMC3 SNRNP70 SNRPD3 SNRPF SNRPG SRSF7 TGM2 TUBGCP3 USP26 VAC14 VAMP2 VCP

Column: 42003_2025_8520_MOESM1_ESM.pdf-6-NEBL
Genes (18): ANXA11 BSG CA12 CCDC6 GRAMD1B MANEAL PDIA5 PFKM PHGDH PRPF8 RPL15 RPL3 RRAS SMARCE1 SMC1A SRP72 TSPAN13 VLDLR

Column: 42003_2025_8520_MOESM1_ESM.pdf-7-Gene_name
Genes (65): AGBL2 AGRN APLP1 APOE BMP6 C1R CA11 CCDC89 CFB CHGB CLU COL21A1 CPE CPN1 CXCL5 DKK1 ERO1B ETNK1 EXOC3L4 FSTL1 GM2A HABP2 HTRA1 IGF2 IGFBP2 IGFBP3 IGFBP4 IGFBP7 IGFBPL1 ITIH2 LAMA5 LAMB1 LAMC1 LCP1 LRP11 MMP1 MMP10 MMP2 NTS OAF OLFML3 OR6Y1 OSMR PCSK9 PDGFD PIP PRSS23 PTGDS RBP4 SASH1 SCG2 SERPINA1 SERPINB6 SERPINE2 SERPINF1 SERPINF2 SPOCK1 SRGN TFPI TIMP1 TIMP2 TRIM64C TSKU UPB1 VTN

Column: 42003_2025_8520_MOESM1_ESM.pdf-8-FSTL3
Genes (68): ABHD14A ADAMTS7 AMBP ANG ANGPTL4 APOC1 APOH ASF1A ASGR1 ATP6AP2 ATRN B2M B4GALT4 C1RL C1orf56 C5 CFH CHID1 CLSTN1 COL6A1 CP CRELD1 CST3 CTSL DKK3 EFEMP1 ETFA EXT1 FDXR FGL1 FSTL4 GCNT3 GLA HPX INSL4 JPT1 KCNH4 LGALS3BP LGMN LIPH MDH2 MYH15 NID1 NPC2 NPTXR NUCB1 OLFM2 OLFML2A PAM PCOLCE2 PCSK1N PCSK5 PRKDC PROS1 PSAP RNASET2 SERPINA6 SERPINE1 SERPINI1 SLPI SPP1 SRPX2 ST6GAL2 TGFB2 TNFAIP6 TWSG1 UXS1 WWOX

Column: 42003_2025_8520_MOESM1_ESM.pdf-9-HSBP1
Genes (27): ADAM9 CCDC80 CFD CGREF1 COCH COL6A2 CST1 F13B FST FUCA2 HSPE1 IGFBP1 LMAN2 MARK1 MATN3 MBTPS1 MGAT5 MMP7 OLFM1 PBK PMPCB QPCT QSOX1 SDHA SEMA3A TCEAL4 TGFBI
